Gene lists read by software from the paper's tables and supplementary files (Rummagene). Names were converted to human gene symbols, whatever the organism studied; row order is not kept.

Genes (38): PLAT, CBLN1, TMEM45A, ONECUT3, LEFTY1, H2AC11, PCDHGA5, BAAT, VCX3A, PCDHA1, HS3ST5, GDPD2, ZFP57, REG1A, RNASE2, CCL22, BCAN, GRID1, CX3CR1, FADD, KCNE2, CERS3, ACSM3, WNK2, APOE, WFDC5, OTX2, CD80, STAR, KRT79, CGB5, ZIC2, SNX10, CALHM5, GDF15, FOXE1, ZMYND10, WNT3A
Column: 12859_2023_5502_MOESM2_ESM.xlsx-Supplementary_Table_2-Unnamed_1; 12859_2023_5502_MOESM2_ESM.xlsx-Supplementary_Table_2-Unnamed_2
Caption: is similar to StW when compared using standard deviation of predictive performance (Additional file **2**)  Additional file 2. Performance of StW and AIWrap in genomic dataset

Paper: PMC10585895
